Source: Rummagene, which extracts columns of genes from supplementary tables. Genes are given as human symbols even where the study used another organism, and not in the table's order.

Genes (831): NCLN, SPEF1, NFATC1, ATXN2, S1PR4, CX3CL1, ICE2, TNFRSF8, CSF1R, SLC39A8, KIAA0930, NR3C2, SLC25A24, ZNF420, ITGA1, NFKBIE, SH2B3, EMC8, VSIR, SPHK2, FUT6, MADD, MOSPD2, IKZF4, CELA3B, ARHGAP9, IL17RA, CX3CR1, TRMT10C, LZTFL1, SLC31A1, MSI2, LYL1, ZMYM4, CKAP4, SAMD12, LARP4B, KDM4B, TMEM131, LITAF, SLC8A1, HOXA9, BORCS5, TOX2, ANP32E, BCL3, GIMAP4, SBF2, WDR26, YWHAB, RUNX3, ARSB, CCL24, MAPRE3, RBMS1, ZBTB38, LHFPL5, HLA-DMA, TCF7L2, LIM2, NKG7, CDIP1, RBPMS, TMEM156, ZDHHC18, GATA3, TLR5, ITGB8, HIVEP2, LMO2, LTBR, GRK5, ADCY7, TMEM106C, IKZF3, RAPGEFL1, THADA, DNAI4, AAGAB, ZBTB25, DTHD1, MASP2, EXOC2, NPDC1, AGBL3, PHTF1, CCDC125, ZC3H7A, RASA2, KANSL1, BRCA1, TTC39C, PPIL6, GLIS3, ZYG11B, NOL4L, PSMD13, TCEA3, APBB1IP, C16orf96, HLA-DQA1, ST20-MTHFS, PLAUR, RAPSN, SLC36A1, CPNE5, E2F2, TRIM49D1, SPSB1, VPS16, MAPDA, ITPKA, MED24, ZSCAN5A, CXCR2, ZBTB16, MARK3, BIN2, PPP2R3A, TENT4B, MAX, CDC16, PELO, PRKAB1, SP140L, VAV3, TRIM59, APOLD1, GNAI2, RAP1GAP2, CLEC16A, CD226, EMSY, ZYX, LPO, MTF2, FOXP1, LYRM1, ITPKB, IL6R, MAPT, P2RY2, TBC1D8, ARHGAP30, CRYBA2, ARHGAP45, NBN, ACKR1, ZC3H7B, S1PR1, NUP205, PNPLA3, GATA1, EVI5, GRIPAP1, FAM163A, PTBP1, SLC7A11, MRPL4, CHD7, SKAP2, ZNF292, ZFP1, SLC12A1, SLC9A7, LPP, FBXW7, SESN1, VMP1, BAZ2B, NSD1, STAT5B, CTDP1, SCML4, TLE4, C4orf36, FCGR2A, CD28, SPRED2, OLIG2, CSF3, JPH2, IL2RA, ERH, GRK6, LSP1, IL1RN, KDELR2, PLVAP, ANAPC2, PRKAG3, PRTN3, TMEM229B, ARID5B, RPN1, CCHCR1, TP53, SCD5, HLA-DQB1, PTPRH, ARHGAP25, REEP3, IL33R, RSBN1L, ABCG4, PTPN22, ACAP1, MGAT5, HMGXB3, ANK1, ADCY9, TERT, RBPJ, JADE2, DOK2, SLC22A4, GBF1, TRERF1, SUPT4H1, ACTA2, FLI1, UBE3B, FGGY, IL19, SIGLEC9, ERG, COG6, NINJ2, GMIP, DCAF4, SLC9D1, SACK1E, SECTM1, ULK3, CD247, WBP1L, GATA2, JMJD1C, KLF3, TNFSF13B, ATP13A1, KSR1, SEC16A, ZNF800, HMGB1, ZMIZ1, TTC28, FCGR3B, LIN54, NFKB1, DEFA1, CHD1, ATXN7L1, ALOX15, JAK2, ADRB2, ARK2N, GGT5, CYRIB, CASP8, UMODL1, MXD3, FAM193A, SAE1, CTSC, TNFRSF1B, SLC4A1, FOXA3, GANC, PIK3R5, CXCL12, ZNF398, GLG1, BCL2A1, TPD52L3, RAB30, UBXN11, DCAF12, SH2D3C, NAA30, LDLRAD3, ZNF710, SPPL3, ARHGAP15, DNAH12, RPAP2, LCT, EXO1, ITGA4, ATXN1, TGIF1, ADAM15, AFF1, HORMAD1, ARHGEF3, TNFRSF13B, CSF2RB, SPTBN1, CTSB, RIPOR2, BUD13, BNC2, MYB, COL4A1, KIF1B, IKZF1, VSTM4, EPS15L1, DPAGT1, TPX2, UMAD1, TEF, UBXN2A, MSL2, LYST, CISH, MINK1, OSER1, RGS14, FAM220A, IL4R, IKZF2, CMKLR1, RORA, PPARG, CLEC4M, WDFY3, PEBP4, ELMO1, COQ8A, TRPS1, SEPTIN9, ZNRF3, RASSF1, PRSS33, CCND3, VDR, SHARPIN, ACSL5, CSF3R, RESF1, CFAP61, PLCL2, UBR5, DCUN1D2, GALC, KRI1, CRK, TRAF1, NOS1AP, CD200R1, MERTK, TYK2, ZNF365, BCL2, CTCF, ELF1, CSF1, TRNT1, PEPD, TLE3, CXCL6, NPAT, GSDMA, DYRK1A, CBFA2T3, ADD1, ANKRD55, NSMCE2, HNRNPR, VCAM1, TBC1D5, TNFRSF10C, PLB1, USP49, RPS26, PDGFRB, IFITM3, DOCK5, PTMA, RHBDD2, IRF4, HIVEP1, KLF2, AUH, CNN2, ALPK2, PTPRC, PPP4C, SPHK1, PHC1, SYT5, AHNAK, SIK3, KIF27, ABCC5, PRDM16, PAQR5, BACH2, ARID4B, PLBD1, HNRNPH1, RUFY1, ZNF366, ABCC1, ERI1, KALRN, HLA-DRA, AHI1, CACNA1S, UBE2O, REST, EHD4, SNX29, LST1, SPTA1, MCM4, SLC39A9, UBE2L3, AFF2, RASA3, UNK, KDM6B, MKS1, ICAM5, SDCBP, UBL7, KLF5, RERE, STAT2, PLCB1, POLI, INPP5E, NAP1L4, TIAL1, COL2A1, JAML, ZPBP2, PTPN2, SCARB1, LRRC25, H2AC6, TLE5, CPEB3, ACKR2, EGF, IL18RAP, ARRDC2, BYSL, NLRP12, FES, EIF4G3, ZNF831, SMAD3, ADAMTS13, MEI1, FANCA, HIP1, CRBN, PIK3R3, PHACTR1, NHERF1, THRB, ENTHD1, FOXO1, BLTP1, MRTFA, TNIK, TET3, GLB1, MACROH2A1, RHOG, LCP2, PBX4, MS4A7, DENND2D, PIK3CD, CTSS, SSH2, SFI1, MDM4, EGR2, COBLL1, IFITM2, FCHO1, HLA-A, FDFT1, LTA, PTK2B, ZC3H12D, ASB2, NR4A3, PSG1, RUNX2, COLEC10, FADS2, FGFR1OP2, STXBP6, BMF, TOP2A, DNMT3A, RFX6, DOCK10, PRG3, OLFML2B, LYN, D2HGDH, CHSY1, SLC45A4, MAST3, USP8, RUNX1, SETD2, MLXIPL, ZPBP, MYO1F, CAV1, CAPN3, CMIP, COG5, UBE2I, CPS1, HELB, EBF1, MICA, ATM, LNPEP, UBE2E3, HBS1L, JAZF1, NFIX, FLT3LG, FAF1, NUP160, GRPEL1, LIPA, ZMYND8, ME2, CASR, SEMA6C, KIR3DL3, KDM2B, NFATC2, C11orf65, ARFRP1, SP140, ARHGAP26, STAT6, ARHGEF11, CCDC6, MARCHF8, RANBP3, CMC1, NCR1, CREB5, PHF23, ENSA, TRABD, TNFSF8, GPR35, KCTD2, TRAP1, HBB, HLA-B, CCM2, ATP8B4, GPX4, IL7R, PSMD3, DENND4A, CHD9, INPP5D, KLF12, SF3A1, MS4A6A, RSPO3, LMTK1, MIPOL1, AMPD3, PLEK, DDX6, ADAM19, ORAI3, PLAGL1, ADCY5, ADGRL4, SERTAD2, NRIP1, TENT5A, CCR2, BSPRY, TNFRSF1A, FLT3, HNF4A, RRBP1, FBXL18, MBD5, UBAC2, NCBP3, ANTXR2, BCL2L11, FLACC1, PITPNM2, PTPN7, TET2, CASZ1, USP3, CDK13, TNFRSF10B, MKRN2, PROK2, IL7, HDAC7, PADI4, SLFN12L, B4GALNT2, SCAMP2, TSLP, COPS3, MCM3AP, ICOSLG, SLC45A3, CYP26A1, CROCC, HLA-C, CAMK4, CTDSPL, MMAB, MARK4, PLEKHA2, PIP4K2A, STK11, KDM5C, ZC3H18, UBASH3A, ZNF516, CEP85, LPAR1, PRKD3, POR, ARRB2, DNMT3B, FFAR2, GFI1B, TSPOAP1, LRRC31, NR1I2, NAB2, KCNE4, SLC15A4, C3orf52, NLRC5, FCRLA, PTPN11, CCR7, CD244, RIN3, NEU1, EXOC6, HLA-G, LY9, SLC22A5, TSPO, TNFAIP8, AKAP13, ABO, VEGFB, RCL1, MECOM, CUX1, GSE1, NDFIP1, CCR3, JAK1, AGTRAP, STXBP5, DENND1B, IL33, DEFA1B, BCL2L13, HIVEP3, C1QTNF6, SIK2, COX5A, VAMP8, PTEN, TBC1D1, PDE8B, ZNF652, MPZL3, TNIP1, BEND7, EIF4E3, TAF8, ANKRD33B, KIT, PIK3R2, ARCN1, PCGF3, HABP2, ZFPM1, SLAMF1, FOSL1, FURIN, STIM1, RRP12, KIF3A, SLC2A1, PRAM1, TCF7, SLC25A20, WNK1, HORMAD2, STK17B, SLC47A1, PIEZO1, LTK, PACC1, ELL, IL18R1, LEPR, SUOX, ATG5, NLRP3, GLCCI1, L3MBTL3, FKBP5, WIZ, DAP, POU2AF1, SQSTM1, IL2RB, NF1, CCRL2, CD69, MLLT1, NR3C1, ZBTB1, SPIDR, GTF3C1, CDK6, CDKN1B, CEBPE, IFIH1, HLA-DPA1, TBC1D14, PTPN1, HELZ, PI4KA, KLF6, BNIP3L, GCKR, IL5RA, PEX7, SNAPC4, CDH23, CXCL2, CHEK2, ZCWPW2, BRD3, MEF2C, VLDLR, RASGRP4, SIRT3, DOCK8, DPP8, C3, KCNN4, METRNL, GCNT2, AOC1, PIGL, CNIH3, BEND3, TRAF3, ZC3HAV1, TMCC2, CD86, TNFRSF11B, IFI16, SYMPK, MFSD2B, BAX, DCPS, ZFPM2, HS6ST1, DSTYK, QTGAL, ATG14, PPARA, MEF2A, POC1B, ADAMTS4, LYZ, ZFAT, MPO, BCL6, MORF4L2, KLRC2, DDB2, IQGAP1, IRAK1, ETS1, ACOXL, CDA, SMAD7, HLX, RCBTB1, MYO16, SBNO2, TSPAN32, ST3GAL3, RAD50, CLOCK, CD200, IRF8, SYPL2, IRF5, PIK3AP1, PREX1, RETREG2, PLPP3, BAK1, ANAPC10, TNFRSF14, LRBA, GAB3, LMBR1, SLC7A5, MYO1G, BIN1
Column: 41586_2024_7661_MOESM4_ESM.xlsx-ED_Table_11-Gene_symbol

Paper: PMC11306095
